Source: Rummagene, which extracts columns of genes from supplementary tables. Genes are given as human symbols even where the study used another organism, and not in the table's order.

Genes (78): CCL25, VEGFA, CXCL11, NGF, TGFA, IL22RA1, CCL13, AXIN1, IL2, CCL7, IL33, CD244, CXCL8, CXCL10, CCL20, CCL11, CCL4, S100A12, KITLG, TNFSF11, CD6, CXCL9, IL10RB, TNFSF12, IL5, NTF3, TNFSF10, IL17A, CCL28, IL10, IL13, DNER, CCL2, ADA, IL2RB, IL1A, IL4, CCL19, STAMBP, OSM, IL7, SLAMF1, IL17C, SULT1A1, CD274, SIRT2, CD5, MMP10, IL20RA, CD8A, TNFRSF9, LIFR, CDCP1, CST5, CCL3, CCL8, IFNG, IL18, TNF, LTA, IL6, CXCL5, CCL23, NRTN, LIF, FGF19, CXCL6, IL12B, CSF1, ARTN, CXCL1, TNFRSF11B, CD40, GDNF, TNFSF14, TSLP, HGF, CX3CL1
Column: mmc2.xlsx-Sheet1-Supporting_table_1

Paper: PMC13589473
